Source: Rummagene, which extracts columns of genes from supplementary tables. Genes are given as human symbols even where the study used another organism, and not in the table's order.

Genes (6): AGA, GLYAT, TAT, GCG, TGM2, FLVCR2
Column: spectrum.02464-24-s0002.xlsx-1-Unnamed_11

Paper: PMC12210850
